Paper: PMC13634447
Gene lists read by software from the paper's tables and supplementary files (Rummagene). Names were converted to human gene symbols, whatever the organism studied; row order is not kept.

Column: BLOODA_ADV-2026-020477-mmc3.xlsx-Supplemental_Table_10A-Unnamed_6
Genes (1021): SLC38A11 CD83 EEIG1 NFKBIZ HTR3B CGNL1 ROBO1 IQCE TNFRSF14 ZNF41 TNR CNTLN OLIG3 FBXL4 GNA13 TNF TUBGCP2 OSBPL10 ULK4 SNRNP35 SIPA1L3 PDPK1 CNTNAP2 PHGDH FGFR2 BAG3 PIGK CPSF7 RFX8 ZNF467 DNAH3 BICC1 FOXC1 IPO9 LETM1 OR5M1 EXOSC10 ITGB5 STIM1 PRRT3 SULT1E1 GHDC FASTKD1 DYSF SLU7 AKR7A3 CCND3 MYH7B ARAP2 ENPP6 SYT15 REC114 TMEM234 CEP128 COL27A1 HAGH JADE3 IGFN1 PAH SEMA4B MTMR1 TOM1 RAPGEFL1 RALGDS TMEM245 PI4KA CNTNAP4 KLHL12 GALNS RASA3 OSGIN1 NDUFS3 SLFNL1 PEAR1 PTPRZ1 GABRR1 ANP32E MAD2L2 ABCA7 TAF1 TACC3 PACC1 CDC42BPG SLC22A8 ERCC4 KRT25 TEK APBA2 STK3 SLC1A5 IRAK3 SLC25A52 ELK1 CDH10 SLC8A3 PKHD1L1 MS4A15 SCAMP3 FOXI1 PLXNB2 FLNB COL23A1 COL3A1 KL AMMECR1 CD180 CLSPN UGP2 ASTE1 ZMIZ1 BTG2 CLCA4 NPHP3 INTS1 SORBS2 CTNNA1 DMD MYD88 HIRIP3 MST1 FAM47C TRPM2 SEC24A GPR37 RAB3IP SUSD4 KCTD20 ANOS1 RPUSD4 SLC35B3 ATM LMLN RSPH10B SLC20A1 CHGA KCND3 WASHC2C L3HYPDH GBP1 APBB1 MAPT ARHGAP40 BNIP2 ENTPD6 TOX TRAF2 MYT1 PLD2 SLC16A8 WDR44 PKP1 APPL2 AKR1E2 GPC1 EMC3 BCL10 C8orf82 PLEC ZNF90 MGAT4C CCNJL MIER1 SRP54 HNF4G URB1 ERICH6 IRF4 SCAMP4 POU2F2 EXOC2 DOCK2 MPEG1 ALOX5AP BRIP1 ADPGK DNASE2 EXPH5 NUP188 MARCHF4 LYN ADAMTS20 TBL1XR1 RPF1 HELZ STXBP3 PCYOX1L ZCCHC4 NIFK ZCCHC7 HLA-C CSMD3 NFAT5 RNF40 GSDME TTC38 H3C13 TCEAL4 TEDDM1 ATP8B3 ZNF536 HIPK3 RFX7 LHX6 DGAT1 C7 NOP53 SYNE1 ZBTB22 KLHL4 LNPEP PADI2 ASB15 MAPK13 ZC3H12A TNIK BRAF CLDN17 PAK3 WASL GRB10 TNFSF9 ZNF256 FARP1 CABIN1 SALL3 ZNF117 HGD BOD1L2 NFATC1 PLCB2 POMT2 SLC4A11 CAMK2B PLCH2 DOP1B MYO3A PTPRR TUBGCP3 ARHGAP10 KMT2D CAPN11 VIL1 EXO1 USP28 MAEL MTHFD1L MFSD6L EFNA1 ARHGAP31 SACK1E ABTB1 RUSC1 TENT5C SLC17A7 ADGRA2 TIAM1 IRF1 MYBPC2 ASPM ATG4D ADISSP FRAS1 LONRF2 GAPVD1 ZYG11B CSK PCDHB8 RHBDD1 LAYN CD79B HSP90AA1 SVEP1 SEPTIN10 FAM216A RNF10 GOLGA2 FKBP15 E4F1 ECEL1 BTK MYO7A QTRT2 CD72 ASNSD1 TOM1L1 PTPRT IL38 ARID1A SETD5 LRRC7 BANP MYOM3 CCDC134 MYO3B STX2 OR5M8 CTNND2 EDC4 ITGB1BP2 DOCK5 HYAL4 PHF12 SPEN ZFP62 USP13 STAB2 HARS1 GNL3 RP1 ZNF599 LRP3 FOXJ3 CHST7 CAP2 MXRA5 CRISP2 ESYT3 AKAP13 NAT10 FBXO42 RAB25 EPHA10 QTRT1 CACNA1A MED12L P2RY8 COL11A1 SHPRH DTX1 HMCN1 NCOA6 LEPR SERBP1 SBF1 SETD1B ANO7 TYSND1 TRIM65 CEBPZ LOXL3 TTI2 ARID1B ATL2 PRICKLE2 FN1 ZSCAN9 LRRK2 BLTP2 GRHPR DLK1 SCRIB IL10RA VWA8 LIG3 INSIG1 ADGRA3 SYN3 SLC23A1 GRAMD1A PAPSS1 PLXNA4 BTF3 C5orf47 ZNF839 SETD2 PLP1 GRK4 DISP2 EGFL7 SLCO2B1 DHX32 TET2 FNDC7 SMYD1 RASA2 RAE1 FLII WDR97 AHNAK2 DGCR6L ERBB2 CACNA1H FBXL19 RNF113A USP7 ASXL2 KRAS SMG7 NBEAL1 VCL MAPK8IP1 NISCH SPATC1 TAS1R3 MYOM2 TRPM3 TMEM131L PTCRA KSR2 SSBP3 HIPK2 FBN1 NECTIN1 FCSK TRAF3IP3 GPX6 TBX10 NIN DCXR NTRK3 KCNJ9 NELFB DNAH17 LTBP1 FMNL3 ARID5B ZBTB26 TMCC3 OR2T4 FAH UBN1 RXFP2 PTPRU CDK7 LPA GSDMB MLNR ERP44 PRKAB1 TIAM2 PGP PDE10A DERL3 PIK3CB ITPKB ATP2B1 PNLIPRP1 EPB41 PLCH1 DNAI3 CDCA7 ENTHD1 ESPN EGR1 BTG1 RNASE9 VAMP8 ERAP1 NXN HECTD1 ZXDA CCNO ELOVL6 MCM9 LYST CLNK EIF4A2 PKN1 DPEP3 DUSP12 DNAH1 NRBP1 XRRA1 SF3B1 DSP THAP6 LIPH VRK2 PHLDB3 ALDH3A1 MECOM USH1C BTN2A2 ADGRD1 PCDH11Y FOXN3 RASL10A UBQLN4 GMIP DIAPH2 B3GAT1 SUPT6H PYGM SLC26A2 COL6A1 HIVEP3 FBXO40 GRIPAP1 RAI1 FBXO11 DPT AGT RASSF6 CHD7 KLF15 PLXNA3 TBCE ATP2A3 HPF1 NNT SEMA5A BZW2 CARD11 EPHA8 CHEK2 RREB1 KRT13 CEP250 ARHGEF10L PDE3A MKX MYF6 SLC25A13 JMY ECHDC1 ADGRF1 KMT2C MAMSTR KLHDC8A OBSCN GFRA1 ABCA6 EPHA4 CCZ1B TP53AIP1 GMEB2 FAT4 CIB3 ZFYVE1 CNTRL CTSV INSR ITGB4 KLHL6 PLEKHG1 ELAVL3 ASXL1 LPO LMF2 APOLD1 BCL11A PKNOX1 INO80D TMEM143 CREBBP SAFB2 AVPI1 ANKS1B THADA FAM227B PMEPA1 ACP2 WAPL MTIF2 MB21D2 UBR4 SLC5A9 GNB3 PFKFB2 MC3R CCM2 WDR6 TIMELESS BEST4 ZNF724 WNK4 PCF11 GRB2 STARD9 USP4 KIF19 FOXA1 TYRP1 TMEM63A BHLHE40 PTPN6 CREB3L2 WDR87 CKAP5 GJB7 ADGRB3 NANOG MLYCD ATAD2B SNAI2 ADGRL1 FAT3 MARK1 GRIP1 METTL21A ZNF28 ARHGAP20 PIWIL3 AFTPH EP400 SLC35F1 MGA KIF1B SOAT2 PALM3 PTPRG TP53 GNAT1 LSS PTPRD ATAD2 CXCR4 SLC7A9 DNAH11 STK32A DOCK4 PNMA2 PDE3B ZBTB20 WDR70 CSRNP1 ANK3 GPRC5A EFR3A PRKDC PTCH2 PDHA2 KLHL21 USP50 PUF60 VPS9D1 DDX4 DEPDC5 COL5A1 DLC1 OTOP2 CORIN MARCHF5 SCG5 RASSF1 SPG21 HSP90AB1 NOTCH1 FGFBP1 ACKR3 CCDC81 ZBTB7C SAXO1 ECE1 ACAN ST6GAL2 SNX4 ASAP3 PLEKHA7 OBSL1 ESRRG ZNF554 SLC25A4 FOXF2 PEX13 ZNF517 NYX FANCI SPTBN5 SLC15A4 OPN3 POLR3A ACSM4 ANKRD16 PRDM1 EFCAB5 MEIS3 RAPSN GIMAP8 ZNF521 SGCA PLA1A LRFN2 CLMN BRCA2 SHTN1 RFC3 SEMA3A ACOX2 MED24 EPHA3 HCN3 MROH2B CRB1 FGF4 CDK2AP2 USP44 PIM1 B2M BCL2 CSGALNACT2 NUP155 TNRC18 HNRNPA2B1 PTPN21 SLC22A13 ATP9A GRM3 ADGRG6 ECD MAFF SSRP1 QSOX1 FICD KREMEN2 ANK2 EAF2 FOXO1 LHFPL2 EP300 TENM3 CDK15 KCNA7 LDB3 ZFP36L1 OTULINL FRMD4B POLG DIDO1 MMUT PRSS37 ADGRB2 PTPN3 CACNA1E PIM2 ADAM2 OR8D1 CDC50A CILK1 PLXNB3 DTYMK SLC15A3 PHF14 NRP1 GALNT5 TBXAS1 NKX2-4 TP53BP1 H2AC14 WDR25 GPR179 PRKCD LMNA ID3 NOTCH2 CLINT1 NFX1 PKM ZFAND2B OXNAD1 ACSF2 WDR76 SOX11 GNAI2 CTBP2 DNAH5 TRDMT1 SMARCA4 LRIG2 NFASC TREML1 PTPA ELP6 VPS52 UNC79 MUC12 FAT1 BCL9L VIT POU6F1 RTTN PADI1 CHRNA6 BTC TAL2 IQGAP2 NUP54 ZNF77 KDM3B RASAL3 ZNF407 WDR5B HIPK4 ST8SIA4 NFATC3 ANKRD52 LYRM2 SPATA22 CYP7A1 ADAM12 TSKS RAB7A AP5Z1 GPRC5C NUMA1 GPT2 MC4R SNX31 LRIT3 MYO10 ATOSB PTPN22 TGFA NRCAM KIF1A NUTM1 SAG GFM1 FZD8 CIMAP3 CBLB LAMA2 ALDH7A1 ASPH XBP1 POGLUT2 NVL SH3RF1 TPO SEC14L1 NCOR2 MTOR SYT17 NBR1 DLG2 ST7L IL16 PRLHR FMO4 IHO1 CDH18 G6PC1 PRR5L OPRM1 ASTN1 CLSTN2 ERGIC3 RCBTB1 RLF LAMB2 VPS35 DOCK8 PAFAH2 MAP3K13 AGBL1 GLG1 ARRB1 C4orf51 MSI2 ACTR1B ERI2 CARS1 COL6A3 PCDH9 CCDC66 NADSYN1 NEMP1 PRKCB PRR16 ZNF423 ACTB MYBPC3 DNAJC16 TLCD5 NARS1 BTAF1 SMAD5 PKHD1 CASR NELL2 MAP2K1 IFIH1 ABCA5 ATP2B4 TLR10 RPS6KA2 ZBED3 ZNF333 PRF1 KCNMA1 ARHGAP45 PITPNA AXL NSUN5 ZPR1 EFNA5 PLCB4 FHL3 PCNX1 SNRPD1 IGFBP1 HSPA12B TBC1D31 RNF215 CLEC11A JAKMIP2 TCF20 TUBB1 PHC3 ERN2 NOX5 NCOR1 ING1 TJP1 TASOR IER3 COL6A5 FZD7 TRIM67 ELP2 THSD4 CYREN FLYWCH2 VPS51 CDK12 SVOPL SGK1 FEM1C KCNF1 TMSB4X SNTB1 TSC1 ZNF613 SEC24C BBS9 SYTL2 MMRN1 TMEM43 NARS2 RAB10 PRSS16 TSNAXIP1 ITGAX PLD4 ARHGAP29 ZRANB3 TDO2 RXFP1 CAPN12 NPY1R HSD3B2 RAF1 TBC1D20 MYBPHL LRRIQ1 KRT20 SMG5 MACF1 TENT5A ARHGAP30 EZH2 ENTREP1 HECTD2 SURF1 MAP4K2 CFHR3 DUSP2 ANO5 MED16 PROM2 NECAB1 ACLY DYM MTPAP OR2Z1 GAD1 SLC12A8 GALNTL6 LAMB4 CFAP70 PNPLA8 MAFK ZNF414 TRIM25 FCGBP ADCY6 EIF4H CEP97 NOX3 ATP1A3 DOCK3 FN3K DNASE1L3 SYNM GJA3 PIPOX MAN2B1 ADRA2C RABGAP1L RNF123 ZNF3 TENM2 ATP6V1B2 ERBB3 PAPPA DNMBP SCNN1G BCAR1 CLSTN1 SPIRE2 QTGAL SLC17A6 ABLIM2 NOMO1 ZNF485 MED1 H4C5 PLEKHG2 ALPK2 SDF4 YY1 HARS2 UNC45B TMEM132A SCN3A MEGF11 PPFIBP2 CNTN6 ZNF83 HEATR3 SLC2A5

Column: BLOODA_ADV-2026-020477-mmc3.xlsx-Supplemental_Table_10A-Unnamed_8
Genes (1015): FKBP15 ATG4D SPG21 FASTKD1 PLP1 CCDC66 ZNF467 NFASC SLC16A8 H3C13 OR5M8 MTIF2 ZFP36L1 ZYG11B EPHA4 IFIH1 TOX DNAI3 GNAI2 PDE3A DNMBP KRT20 CHD7 FLII WDR44 SLC15A3 HNF4G NFAT5 KMT2D NELFB LAMB2 NOX3 TAL2 ALDH3A1 PRR5L ANO7 IER3 PIK3CB TBX10 GNAT1 ERBB2 INSIG1 OXNAD1 PKN1 MS4A15 MYO3B ANK2 MMRN1 CEP128 ASAP3 STARD9 BCL2 EXOSC10 LONRF2 RASSF6 FBXL4 HSP90AB1 AHNAK2 MARCHF4 TACC3 TRDMT1 CDH10 PUF60 THADA ITGAX KLHL21 EDC4 P2RY8 INTS1 TYSND1 ABLIM2 VRK2 GNB3 DTX1 SPATA22 KRAS EXOC2 SF3B1 SNX4 TNRC18 USH1C ZCCHC7 PADI2 TPO NCOR1 AGT MAP4K2 ERAP1 UNC79 OSBPL10 DSP CSRNP1 EFNA1 MCM9 OLIG3 GBP1 GRB2 ATP1A3 PALM3 PLA1A KLHL4 ENPP6 HEATR3 TUBGCP2 SLC2A5 TRIM65 MYT1 USP44 ZFP62 COL23A1 BRCA2 ERICH6 SMG7 NARS2 FHL3 DHX32 TJP1 ACAN ADAM2 SHTN1 DUSP12 FZD8 PCDH9 NIN RAPSN CLDN17 ZRANB3 NOTCH1 ASXL2 FGFBP1 C5orf47 POU6F1 PIWIL3 ZNF414 NISCH QTGAL KRT25 ATAD2 BCL10 NPHP3 WDR87 NRBP1 TRAF3IP3 DYM ARHGAP30 PTPN22 DCXR TIMELESS PRLHR FAT3 SLC22A8 CLNK TRPM3 ALDH7A1 HGD PLEC ING1 GALNS MGA ACSM4 TENM3 GRM3 PHLDB3 CDC50A PLCH2 GAD1 GRK4 SNX31 LMLN BCAR1 ADGRA3 NAT10 GPC1 KLHL12 FMNL3 LAMB4 HELZ WASL PKP1 VIT SEPTIN10 FN3K PROM2 PHF14 ADPGK MLNR VAMP8 DOP1B ECD SEC14L1 SLC12A8 SLC7A9 RASL10A ASPM KLF15 PTPN6 ATAD2B ZNF613 E4F1 DEPDC5 STAB2 NYX GFRA1 MPEG1 RPF1 PACC1 GRAMD1A NFATC1 CDC42BPG EGFL7 VWA8 TMEM245 REC114 NUP54 CACNA1E KRT13 SSRP1 PEAR1 PCF11 LEPR IL38 HECTD1 TNF ROBO1 OTOP2 SGCA CABIN1 RASA2 CAPN12 EMC3 PTPRT ESRRG SLCO2B1 ANP32E RNF10 PAPSS1 SCAMP4 TTI2 SCRIB PPFIBP2 FOXI1 RAB3IP HSP90AA1 COL11A1 CSMD3 GIMAP8 FNDC7 MIER1 MAN2B1 CCDC81 PMEPA1 NFATC3 PLCB4 C7 ARHGAP20 PHGDH FICD UBR4 EPB41 ITGB4 CDCA7 COL5A1 PAH SSBP3 NOP53 OBSL1 USP7 FGFR2 MYBPC3 EZH2 RAF1 BANP NECTIN1 ZNF554 DNAJC16 POMT2 COL3A1 ATP8B3 SEMA5A ATM RASAL3 BHLHE40 GJB7 SLC5A9 BTN2A2 ARAP2 NBEAL1 LIG3 VIL1 POLR3A TRIM67 CTSV SLC25A4 HCN3 PNLIPRP1 FANCI CNTRL CLSTN1 TNR MB21D2 TP53BP1 SBF1 LPA ZFAND2B FGF4 TENT5C RAB25 ARHGEF10L SYT17 MAPK8IP1 NANOG XRRA1 IRAK3 CASR ADGRB3 EPHA10 SEC24C HIPK4 RHBDD1 GALNT5 LRRK2 MAEL TCF20 DNAH11 FN1 CLSTN2 ZCCHC4 COL6A3 FOXJ3 SYNM DYSF MYD88 QTRT2 TTC38 ARID1B CNTLN INSR CREBBP ZNF517 NADSYN1 LOXL3 SLC35F1 PAPPA PTPN3 SYTL2 SCNN1G SAG ST6GAL2 ZMIZ1 SLU7 CTNNA1 RNF40 USP28 MTMR1 KCNMA1 LRRIQ1 TMCC3 PIM2 SLFNL1 ELP6 ACTB RXFP1 TEDDM1 AXL DOCK3 FAM216A ZNF77 ARID5B ZBTB22 ADGRB2 CXCR4 GAPVD1 TSKS THSD4 DIDO1 NCOR2 FAM227B POLG CCND3 ATP2B1 KCND3 RREB1 MACF1 PNMA2 TBL1XR1 MAFF EXO1 APBA2 RTTN SYNE1 DMD ZNF256 NTRK3 FOXA1 DPEP3 PCDH11Y COL6A5 MLYCD PDPK1 RXFP2 DUSP2 PRF1 WDR5B MSI2 NOTCH2 METTL21A CCNJL SORBS2 AFTPH RFX8 KCNA7 CILK1 PHF12 HMCN1 CREB3L2 ANK3 ERP44 SURF1 MGAT4C LHFPL2 ADGRL1 SLC20A1 PRDM1 TSC1 COL27A1 WDR76 CRISP2 TNIK OR2Z1 RAB7A CHST7 SYT15 RAI1 COL6A1 DLG2 GNA13 CD83 ADGRD1 SEMA3A SRP54 PLCH1 PYGM BRAF IQCE BTAF1 ABCA5 LTBP1 EFNA5 GFM1 LRIG2 PTPRU MARK1 DOCK5 MC4R DERL3 ANKRD16 WDR97 WASHC2C SMAD5 PRKDC FLNB DTYMK PRRT3 RABGAP1L SLC25A13 TGFA EP400 TREML1 PTCRA KLHDC8A IHO1 ZNF724 FAH TNFSF9 TMEM43 DLK1 GPX6 ZNF521 ECE1 ESYT3 ABCA6 TRAF2 MAD2L2 APPL2 NECAB1 LRP3 ECHDC1 PTPA PCNX1 TAF1 KCTD20 ACTR1B ANOS1 SULT1E1 ALOX5AP TMEM143 CKAP5 NKX2-4 ERBB3 IL10RA MYOM3 IGFN1 HECTD2 ITPKB KL ITGB5 TRIM25 WDR70 CTNND2 HIVEP3 RPUSD4 JMY SACK1E ZPR1 BEST4 HIRIP3 SLC23A1 PGP DNAH3 SLC35B3 ERCC4 ZSCAN9 TCEAL4 PLCB2 NUP188 SEMA4B IRF4 SETD2 CHGA MYO10 DLC1 USP13 USP4 ELAVL3 DISP2 TBC1D20 GLG1 SOX11 DIAPH2 RNF123 LRIT3 MYBPHL DNAH1 MEIS3 DOCK4 ANKRD52 IL16 SVOPL LDB3 TENT5A EP300 HYAL4 CSK RALGDS HIPK3 MKX FBXO40 ASTE1 LRFN2 ZBED3 BOD1L2 CPSF7 CNTNAP4 UNC45B UBQLN4 PTCH2 PDE10A PLEKHG2 ZFYVE1 RCBTB1 BNIP2 CRB1 BICC1 MTHFD1L ZNF41 TMEM63A ZNF407 DPT SEC24A ASB15 STK3 SPIRE2 JAKMIP2 LYST CNTN6 CFAP70 GRHPR EIF4A2 VPS9D1 CACNA1A PTPRR PLD4 NNT CEBPZ ERI2 KCNJ9 ESPN NRCAM PKM ZNF28 GPRC5C CIB3 TIAM2 ANO5 EIF4H RAB10 POGLUT2 CIMAP3 BTG1 FBXO11 SAXO1 CARS1 SDF4 GABRR1 TBXAS1 MAMSTR PTPRG L3HYPDH TASOR URB1 EPHA8 CLCA4 PAK3 OSGIN1 BCL11A USP50 BRIP1 ATL2 ZNF423 SETD1B TOM1L1 SCAMP3 TRPM2 WNK4 KMT2C TUBGCP3 MTOR ENTHD1 ZBTB26 CCDC134 VPS35 PNPLA8 ERN2 MYO3A TP53 RLF ENTREP1 FAT4 TNFRSF14 NDUFS3 MAPK13 NXN OBSCN SCN3A OR2T4 ZBTB20 LETM1 FARP1 VPS51 AP5Z1 CCZ1B FOXO1 ARHGAP31 CDH18 ZNF83 SMARCA4 NFKBIZ SPTBN5 PHC3 KIF1A SLC26A2 PTPRD FCSK EFCAB5 SNRPD1 FAT1 SLC15A4 HLA-C ADRA2C MST1 DOCK8 PKHD1 FOXN3 PIGK TMEM131L SPEN IQGAP2 SETD5 RASSF1 ADGRF1 NVL MED1 OPRM1 NCOA6 OPN3 RAE1 AKR7A3 SERBP1 ARRB1 PKNOX1 AKR1E2 PI4KA MED12L QSOX1 NRP1 GPR37 SUPT6H KIF19 BZW2 ZXDA BCL9L FOXF2 SCG5 ZNF536 GMIP FRMD4B PRR16 MARCHF5 INO80D TET2 EAF2 PIPOX MUC12 SH3RF1 TEK PIM1 LMNA PAFAH2 WDR25 CDK12 RP1 ADCY6 HPF1 APOLD1 ANKS1B SMG5 LSS PLXNA3 ZNF599 BTK CDK7 TMEM132A H2BC4 LAMA2 MAPT KREMEN2 NARS1 QTRT1 PRKCB PRICKLE2 CDK15 MECOM TAS1R3 MC3R KLHL6 HSPA12B CCNO CD72 VCL CARD11 GPT2 CHEK2 ASTN1 SHPRH ZNF839 PTPN21 SUSD4 SLC17A6 TMEM234 CAP2 HNRNPA2B1 ARID1A SNTB1 NBR1 LPO MXRA5 HSD3B2 CLMN ARHGAP40 PLXNA4 TMSB4X NUTM1 POU2F2 ADAMTS20 MYF6 STXBP3 CLINT1 ARHGAP29 CEP250 NELL2 GRIPAP1 IFT70B CFHR3 RUSC1 RNASE9 SLC25A52 IPO9 SYN3 HTR3B MAFK MYBPC2 CYP7A1 PDHA2 ALPK2 B2M FLYWCH2 ACSF2 LRRC7 ATP6V1B2 TOM1 FBXL19 DNAH5 TSNAXIP1 PRKAB1 NIFK BBS9 RNF215 UGP2 RAPGEFL1 IRF1 ZNF333 AKAP13 ABTB1 LNPEP CDK2AP2 TUBB1 SVEP1 TIAM1 NEMP1 EEIG1 ST7L OTULINL PITPNA CBLB ELOVL6 PTPRZ1 CTBP2 CAPN11 EFR3A RFC3 BLTP2 PADI1 GRB10 CEP97 SLC22A13 MYO7A ZC3H12A PLEKHG1 LAYN HAGH SLC8A3 RSPH10B LYN FRAS1 SMYD1 SNRNP35 HARS2 ACP2 MAP3K13 DNAH17 RPS6KA2 UBN1 PEX13 GPRC5A ASPH THAP6 C8orf82 NFX1 NSUN5 BTC PRSS37 ATOSB ADISSP APBB1 FEM1C TBC1D31 ACOX2 ZNF90 AVPI1 LMF2 LHX6 MTPAP SGK1 CHRNA6 ZNF485 IGFBP1 PLXNB2 ATP2B4 CSGALNACT2 SLC38A11 ZBTB7C MYH7B MYOM2 ARHGAP10 KDM3B GMEB2 SLC4A11 SPATC1 ELP2 GOLGA2 NUMA1 YY1 ARHGAP45 MAP2K1 FAM47C DNASE2 CD180 ASNSD1 CLEC11A AMMECR1 TLR10 MROH2B SALL3 CYREN MEGF11 SAFB2 MMUT NOMO1 DNASE1L3 STX2 CAMK2B TENM2 DGCR6L HARS1 BTF3 STK32A FBXO42 TYRP1 ERGIC3 CD79B KCNF1 ECEL1 PDE3B ADGRA2 CACNA1H GNL3 TDO2 PLEKHA7 CGNL1 PCDHB8 DDX4 RNF113A NPY1R ZNF3 PRSS16 ACLY BAG3 GSDMB FOXC1 TP53AIP1 SNAI2 MED24 ATP9A ITGB1BP2 G6PC1 ATP2A3 WAPL LYRM2 C4orf51 CLSPN FMO4 GSDME JADE3 ABCA7 GJA3 ASXL1 BTG2 KIF1B GHDC SLC17A7 DGAT1 OR5M1 MED16 ADAM12 SLC1A5 RFX7 TLCD5 RASA3 VPS52 DOCK2 CNTNAP2 OR8D1 ELK1 EXPH5 PKHD1L1 GALNTL6 NUP155 ACKR3 SOAT2 MFSD6L CCM2 KSR2 ADGRG6 B3GAT1 CORIN GRIP1 PLXNB3 FZD7 PCYOX1L ULK4 PLD2 EGR1 STIM1 FBN1 XBP1 PFKFB2 LIPH ST8SIA4 EPHA3 HIPK2 SIPA1L3 WDR6 PRKCD ID3 ENTPD6

Column: BLOODA_ADV-2026-020477-mmc3.xlsx-Supplemental_Table_10B-Unnamed_5
Genes (522): EVC2 FBXW7 MAGI1 WDR90 VARS2 TMEM94 NFKBIA ING1 NDST1 TBC1D23 CIZ1 BCLAF3 MPDZ LTV1 IQSEC2 AGBL2 IL10RA ZNF320 C1QTNF8 KLHL10 CDON PFAS SLC6A1 TBC1D1 SORL1 OSGIN2 CHD3 PIM1 PUM2 ARHGAP31 MBOAT7 ECHDC2 PHF20 FOXO1 ZNF536 BRD2 EP400 FAM120B OBSL1 EGR1 SYK DGKB HK2 OTULINL TBK1 MAN2A2 KAT6A FRYL CD70 GPR83 BTK CD22 SMU1 NAT10 ALDH3A1 CDIN1 COL22A1 ACLY ACTL7B CFAP299 RARG RIMS2 PABPC5 PIP5K1A ANGPTL6 PTGS1 HSD17B12 PPP4R3A CACNB1 CASP12 PCSK6 ZAP70 ASPH LRBA FKRP NYX MEGF11 BYSL BRPF3 DLC1 ARID4B KCNG4 TAF1D MEGF8 SPATA31H1 DNAJB9 CHRNB4 HACD4 APLP2 PIGV SENP1 LTA4H GAA GARRE1 CACNB4 ASXL1 TBC1D16 H2BC21 BMP5 RAB3GAP1 CACNA2D4 NELFB GNL2 MUC17 CADM2 RAB27A BCL3 PDSS2 CSF2RB FERMT1 APCS MCM10 FAP ZBTB35 CSMD3 TCF20 MYO1E CDR2L FUBP1 LMOD2 ATP10A HBM PATL1 M1AP ESF1 PPIL2 CD83 MYH9 MYO16 SLC47A2 MICAL1 PRRC2C THNSL2 NABP1 WWP2 MCTP2 UNC5D CIMIP7 ACTB TSNAXIP1 FOXI1 OSBPL10 ZNF697 MKRN3 ZNF805 CASZ1 STK32B STAT6 MCF2L2 ANKRD60 GATA2 EXOC1 VSIG1 KLHL6 MXD3 NFE2L3 SNX13 CTBP1 WDFY3 DHX15 EPB41 NFATC2 SPEN PXK YME1L1 ANKZF1 GALNT17 VGLL2 OR5L2 OR7G2 TRMT2A PLEKHH2 MMUT PLIN3 ARHGAP29 TNKS PROZ NACA CAND2 HHIPL1 SLC23A2 GAD1 SHROOM3 SEMA4A OR13C8 THNSL1 ABCA3 UTRN FLAD1 ZNF106 TDRD9 COL6A1 TNFRSF14 LRP8 SCN5A PRDM1 DACT2 PCDH9 CTTNBP2 ZNF608 RYR2 FAM135B ACTR5 CTTN LAMB3 CA6 ARSH NRXN1 QPCT FCGBP TRPM4 PANK1 PIK3R4 DAAM1 SH2D2A BLTP1 RBBP6 ARHGEF16 SLC28A3 SF3B1 CHD4 PCDHB4 CCR7 ECPAS GPR152 GABRB1 PLCD4 LTB GALR1 POMT2 ARSA ARHGAP36 LRRC57 AP4E1 PPARA RNF31 BTG1 SIPA1L2 CDH2 SS18 PTPRM CIAPIN1 KANSL1 POMT1 PXDN MMP21 CDH10 CSF1R TSLIG1 NKAIN1 DTNB MTMR2 DUSP2 PIM2 TFAP2E ADAM15 WBP2 U2AF1 C9orf85 OR10G7 RHBDF1 TECTB PON2 EXOC6B MBP DOCK2 FGFR2 ANK3 TASOR TRA2B EXOSC10 RUNX1T1 HTT PHC3 LEF1 CSMD2 ASTN2 PRKDC PSMD7 KBTBD13 ETNPPL GNA13 TFAP2C PAQR8 PRSS12 ARHGAP24 GRIK1 BPNT1 SLC44A3 NBEAL1 YARS2 GALM TMEM238 PTS ARHGEF1 AACS ECHDC1 COL4A1 SSBP2 AURKC CAMLG PEX2 HBS1L C1orf210 SCN7A SPINDOC NDUFS4 ADAMTSL3 RUNX2 SLC25A25 ITPKB SULF1 DNAH6 SDHB SMARCA4 FZD9 HECW1 INTS4 KMT5A FN1 NUP98 ZRANB2 GLIS3 MACF1 SEC24C AASDHPPT METTL13 HDAC5 MAP3K1 CELSR3 DNAH8 VRTN HEATR5A HGSNAT KRT6C CHD1L USP9X SLC68A1 PC ZPR1 PCSK7 OR11H4 APAF1 PKP2 DCLK2 SLC14A2 BTN3A3 ANGEL2 GLB1 KLHL36 GLB1L3 CCN4 LGMN CEP192 MROH2B NFKBIE RSPH4A SGCD MYOM2 MTHFD1L ALDH18A1 PNLIPRP2 SEMA5A GRSF1 RHOT2 ZNF217 ZBTB46 WNT7B RRAGC NLRP4 STUB1 CADPS2 PLOD1 LRP1 RHOA CHST2 SYNGR2 MLH1 ERCC2 SLC7A6 SPTBN5 GCDH TET2 MYC RAB4A SLC17A6 GTF3C4 FTO EIF2D ACTG1 ST6GAL2 PCDH18 OLFM1 SHOC1 DMD APOB EZH2 RPRD2 AKR1B1 SLC25A46 MYD88 CARMIL3 DMPK NDST4 CASP6 P2RY8 HTR1F CACNA1H GNMT PPL ADAMTS9 APEX2 RFX7 SLC9B2 LRP1B ZNF117 TRHR TUFM ADSS1 DST PEX1 RPS24 ANKRD50 NPHP1 TBX18 PRRX1 RFPL2 KIFC1 TFAP2D ZC3H18 TMEM181 YDJC USP34 KCNC2 KCNT2 GLI3 PBX3 INSIG2 CSMD1 REL NOL9 DDHD1 ELP3 CTSB NOTCH2 PTX4 REXO1 ETV1 DGKZ SGK1 CNOT1 SEL1L SLC25A47 ZNF569 ANKRD11 SAMD7 NEU2 RNF44 GRIA2 CD36 PLEC DGLUCY TRAM1 GOLM2 FANCI MAML3 SANBR XKR9 SLC4A1 LINS1 RASAL1 BICRAL JADE2 HDAC7 VAV3 MYO1C ZC2HC1C LRWD1 COL6A6 GIPR SLCO1A2 CDV3 HLA-DOA IKZF3 SHANK2 ADGRE3 SLC12A9 MYSM1 NCAM2 SMYD3 ADCY6 SLC2A8 ATM KLF10 ITPR3 KIAA0319L TIMELESS COL6A3 IRF2 NEU3 ASNSD1 KLHL17 RAD52 CMTR1 ARHGAP5 PCDH20 RBBP7 CTSO AGAP2 RBM15 DSG1 PYGM ATP2A3 ZAR1 LPIN3 DNAJC6 GALNT9 ABCA9 LUZP2 ACTN2 DTX1 SYNCRIP

Column: BLOODA_ADV-2026-020477-mmc6.xlsx-Supplemental_Table_5-Unnamed_4
Genes (171): HLA-B P2RY8 NOTCH2 KLHL42 CCND3 PTPN1 WDR24 HLA-C IL16 S1PR2 FBXO11 SETD2 RHOA ACTG1 EZH2 TNFRSF14 KMT2C BCL10 EPB41 TET2 DTX1 TAF1 UBE2A BCL2 ARID1A H1-4 TRAF3 ZC3H12D BTG2 SEMA5A BCOR SETD1B DDX3X BCL11A CCND1 IKBKB GNAI2 HDAC7 PIK3CD BRAF CDKN2A ETS1 BRCA2 TBL1XR1 PPP1R9B CARD11 TRIP12 CD79B TRRAP SMARCA4 ACTB MYOM2 DUSP2 BCL2L1 NFKBIE B2M STAT3 PDGFRA PIK3R1 KLHL14 BCL7A VMP1 OSBPL10 KLF2 STAT6 PIM2 TP73 LCOR RAC2 TNFAIP3 PRRC2C ARID5B TNIP1 SP140 JUNB EBF1 MYC IGK WEE1 CD83 KMT2D HLA-A RFTN1 TP63 RB1 TRAF2 GRHPR NSD2 CD58 EIF4A2 NFKBIA EP300 NFKB1 FOXP1 IRF4 ID3 PRDM1 TAP1 BLM MPEG1 SPEN BTK IGL NOTCH1 IRF8 HLA-DMB GNA13 DAZAP1 NFKBIZ TENT5C IRF2BP2 CHST2 TP53 SLC1A5 ITPKB CLTC PRKCB EDRF1 TOX TNFSF9 ZFP36L1 CIITA CDC50A FOXC1 ABCA7 CREBBP ALDH18A1 EGR1 APC TNRC18 H1-3 NRAS H2BC12 DIS3 KLHL21 MED16 PIM1 UNC5D IL10RA KLHL6 SEC24C MYD88 RELN MAP2K1 TP53BP1 ATM FBXW7 CD70 PCBP1 SPTBN5 XBP1 BCL6 CD79A FOXO1 MEF2B FAS ZNF516 PABPC1 TCF3 POU2F2 DOCK8 IGH PRKDC MAPK1 KRAS SGK1 H3C2 ETV6 NOL9 BTG1 SOCS1
